Paper: PMC11193328
Source: Rummagene, which extracts columns of genes from supplementary tables. Genes are given as human symbols even where the study used another organism, and not in the table's order.

Column: DataSheet_1.docx-0-Gene
Genes (6): IL33, SDHA, AREG, B2M, HMBS, TGFA
